Gene lists read by software from the paper's tables and supplementary files (Rummagene). Names were converted to human gene symbols, whatever the organism studied; row order is not kept.

Genes (10): MYL9, LTA4H, ACLY, MYO9B, TPM1, FHL1, CTSL, THBS1, GAPDH, HMGB1
Column: pone.0108351.s003.doc-0-Gene
Caption: quantitative detection of miR-27a and mRNAs of interested genes, the templates and primer sets (**Table S1**)  Primer Sets for Real-time PCR. *Sense primers for mature miR-27a were provided here, anti-sense primer was provided by Invitrogen as Universal q-PCR Primer.(DOC)  Click here for additional data file

Genes (139): GATC, TNC, WBP4, COPA, SPARC, TK1, SMC3, TACC3, EDC4, TKT, ATP2A1, FHL1, LTA4H, LMAN1, HMGB2, SEC61A1, FN1, TNFRSF12A, PFKP, RBM12, H6PD, CHCHD6, RAC1, CBX3, EIF3J, HECTD1, SKA3, HSD17B12, GOT1, HTATIP2, OAT, EEF1G, PLAUR, NAA38, CLTCL1, LTF, HADHB, SART1, ATP2A2, PARD3, MYO9B, CPOX, BANF1, SMAD5, TCEAL4, NUCLEOLIN, KHSRP, COL6A1, MDH2, GLS, RPS8, DFFA, MCM6, HEXIM1, GNPNAT1, FTH1, RBM39, PRKAA1, SLC29A1, RAB23, PSIP1, DYNC1H1, BPHL, SP100, SRSF5, TFPI2, SCAMP4, AP3D1, ERLEC1, DNM1L, IRGQ, TPM1, ACO2, SDHA, HEG1, DYNLL2, COPS6, CAPN1, RPL30, NUBP1, ALDH1A3, EIF4G1, DPP7, PHAX, TNIP1, LRRC59, CCN1, MYL9, ACLY, MPST, SPTBN1, CUL4A, TPM2, CNN2, RPS11, UAP1L1, RBBP9, LUC7L2, SFXN3, SEC16A, F2, SRSF1, FUBP1, STXBP6, DCBLD2, UBA1, FBLN1, RCC2, RHOA, FBN1, SERPINB2, PPM1B, CBX5, RPL10A, BCAR1, XRCC6, DBNL, TCIRG1, AVEN, CBR1, ATG3, PSME3IP1, ZNF579, THBS1, GRPEL1, UBE2G2, HMGB1, TACO1, SRP72, HMGB3, BLMH, PAK2, DUT, TAMM41, CTSL, ALDOC, PPP1R12A, BRK1, DEK
Column: pone.0108351.s006.xls-Sheet1-Unnamed_2
Caption: H/L ≤0.6667, the number of up-regulated proteins was almost equal to that of down-regulated (**Table S4**)  List of Proteins Up-or Down-regulated in LX2/miR-27a Compared with LX2/miR-neg. (XLS)  Click here for additional data file

Genes (6): GNPNAT1, ATP2A2, FN1, COPA, DYNLL2, AP3D1
Column: pone.0108351.pdf-0-ACLY

Genes (6): PPM1B, RAB23, PAK2, SEC61A1, HSD17B12, SMAD5
Column: pone.0108351.pdf-1-H6PD

Genes (14): EEF1G, SCAMP4, AP3D1, EDC4, SRP72, RAB23, TAMM41, ATP2A2, LMAN1, COPA, RPL30, GRPEL1, STXBP6, SMAD5
Column: pone.0108351.pdf-4-Gene_Symbol

Genes (14): BLMH, GLS, F2, GOT1, GNPNAT1, CTSL, BPHL, PPM1B, MPST, RPL10A, FTH1, TACO1, RPS8, COL6A1
Column: pone.0108351.pdf-4-Gene_Symbol_1

Genes (6): HTATIP2, TCIRG1, TNFRSF12A, CLTCL1, SLC29A1, PAK2
Column: pone.0108351.pdf-5-SEC61A1

Genes (19): WBP4, EIF4G1, PSIP1, HMGB2, SRSF5, ZNF579, CBX5, CBX3, EIF3J, SART1, LTF, FUBP1, HEXIM1, SRSF1, RBM39, ATG3, KHSRP, PHAX, DEK
Column: pone.0108351.pdf-9-Gene

Genes (19): CHCHD6, LRRC59, IRGQ, GATC, PSME3IP1, RBM12, TNIP1, LUC7L2, COPS6, NAA38, BANF1, DCBLD2, UAP1L1, ERLEC1, DPP7, SKA3, DBNL, CPOX, HEG1
Column: pone.0108351.pdf-9-Gene_1

Paper: PMC4180938
